Source: Rummagene, which extracts columns of genes from supplementary tables. Genes are given as human symbols even where the study used another organism, and not in the table's order.

Genes (60): CNEP1R1 SLF2 SH3TC2 AHCTF1 CYBA BCAR1 CNST SFI1 AIRIM SPC24 MAJIN ERICH6 PROX1 CUEDC1 VEZT CXCL9 WDR41 NOL11 MEI1 SPTSSA COA3 CIP2A TOP6BL CCDC134 TAF1C C14orf93 RMP64 ERICH6B DCTN3 C18orf63 C14orf39 HSBP1L1 TMEM44 CDCA2 CRTC2 CEP126 C17orf75 TEDC2 FAM194C ICE1 WLS C5orf34 CCDC43 CATSPERT CRTC1 MTBP TTC23L ARRB1 PALLD NOL8 TCTN3 RNF220 CCDC28A INTS10 PROX2 TTC23 TBC1D32 SELENOM INO80D CRTC3
Column: Table_2.docx-0-MIG
Caption: (12), Eumetazoa (12), Bilateria (10), Deuterostomia (2), Chordata (3), Euteleostomi (6), and Amniota (1; **Supplementary Table 2**)  Click here for additional data file

Genes (63): POLA2 GPN1 CDC45 GPN2 RPL4 RABGGTA DDB1 POLR2E NCBP2 NAT10 GPN3 SNRPE BRF1 MTBP CXCL9 TRAPPC8 SBNO1 POLR2K ZPR1 RPP30 UFD1 NCBP1 PPIL4 ELP3 CHD4 UPF1 EIF3I SACM1L PDCD11 CNIH4 SSU72 NEDD1 IK PSMA1 NAA15 UBL5 SMC3 HARS1 CIAO2B NUP205 RMP64 DDX54 AHCTF1 SPC24 NOP2 ATP6V1A EXOSC2 TCP1 DONSON TAF1C PRIM1 SRP72 CRNKL1 RNPC3 POLE2 ACTL6A DCTN6 LSM8 INTS4 VPS25 AIRIM ARL2 POLR3H
Column: Table_3.docx-0-MIG
Caption: the literature on all MIGs of the majority essentialome and extracted their functions ( **Supplementary Table 3**)  Click here for additional data file

Paper: PMC6865273
